Source: Rummagene, which extracts columns of genes from supplementary tables. Genes are given as human symbols even where the study used another organism, and not in the table's order.

Genes (10): IRF1, RIPK1, RPA1, TRIM34, RIPK3, AIM2, BBC3, MLKL, NLRP3, ADAR
Column: cm9-138-2421.nxml-Table_1-Molecules

Paper: PMC12487924
